Paper: PMC3575368
Source: Rummagene, which extracts columns of genes from supplementary tables. Genes are given as human symbols even where the study used another organism, and not in the table's order.

Column: pone.0056185.s014.xlsx-Sheet1-Unnamed_2
Caption: of large CNAs. Six of them encompass genes of the Cancer Gene Census [41] (**Table S7**)  High confidence focal copy number events detected outside of large CNA regions. (XLSX)  Click here for additional data file
Genes (12): MYC, SRSF2, PIK3R1, ETV5, BCL10, MLLT3, DUX4, TTL, SOX2, BUB1B, APC, PAX5

Column: pone.0056185.s013.xlsx-Sheet1-Table_S6_Number_of_non-synonymous_and_splice-site_somatic_mutations_identified_in_each_patient_in_genes_known_to_be_mutated_in_glioma_in_the_COSMIC_database; pone.0056185.s012.xlsx-Sheet1-Unnamed_7
Caption: a total of 59 non-synonymous or splice-site mutations in 53 genes (Tables S5 and **S6**)  Number of non-synonymous and splice-site somatic mutations identified in each patient in genes known to be mutated in glioma in the COSMIC database. (XLSX)  Click here for additional data file
Genes (53): EIF4G2, ESR1, SPTBN4, MUC5AC, ARHGAP5, ADGRV1, LAMA1, DNAH6, ACAN, NCOA1, STX11, NRAS, FER1L6, TRIP11, GRIK4, BCL6, GNAS, NUP210L, TTN, TRIML2, THBS1, NTRK3, CREBBP, SERPINA3, MARCO, ABCC3, GABRA6, OR4N2, HSPG2, EPC1, TRRAP, COL4A5, ALPK2, ATP12A, SHMT2, AGRN, PTEN, PLXDC2, ARHGAP35, SCN9A, ALX1, RET, CNTROB, SLC38A4, BCOR, RYR2, EGFR, POLE, ZNF366, MDGA1, TP53, HIVEP3, C6

Column: pone.0056185.s015.xlsx-Sheet1-Table_S8_Array_CGH_results_obtained_from_patients_SK00072_SK01600_primary_tumors_and_SK00102_xenograft_derived_neurosphere_cultures_ND_not_determined
Caption: cancer genes and correlate well with array CGH diagnostic results obtained on three patients (**Table S8**)  Array CGH results obtained from patients SK00072, SK01600 primary tumors and SK00102 xenograft derived neurosphere cultures. (ND: not determined).(XLSX)  Click here for additional data file
Genes (20): EGFR, CDKN2A, NF1, CDK6, MDM4, SOX1, KDR, CDK4, KIT, MET, MDM2, PDGFRA, SOX3, SOX2, FLT1, TP53, AKT1, PTEN, CSF1R, RB1
